Source: Rummagene, which extracts columns of genes from supplementary tables. Genes are given as human symbols even where the study used another organism, and not in the table's order.

Genes (10): COMTD1 DMD FGF14 GRM7 ITGBL1 MAD1L1 MBNL3 MRPS16 MYO18A RETREG3
Column: HEP4-6-1172-s007.docx-3-Gene_Name
Caption: (H&E) and PSMA protein expression by IHC (additional details included as part of the **Supporting Methods**)  Supplementary Material  Click here for additional data file

Genes (9): COMTD1 DMD FGF14 GRM7 ITGBL1 MAD1L1 MBNL3 MRPS16 RETREG3
Column: HEP4-6-1172-s007.docx-3-GeneId
Caption: (H&E) and PSMA protein expression by IHC (additional details included as part of the **Supporting Methods**)  Supplementary Material  Click here for additional data file

Paper: PMC9035563
